Paper: PMC6747316
Gene lists read by software from the paper's tables and supplementary files (Rummagene). Names were converted to human gene symbols, whatever the organism studied; row order is not kept.

Column: ijms-20-04181.nxml--Gene
Caption: were normalized to glyceraldehyde 3-phosphate dehydrogenase (GAPDH) expression. The primer sequences are listed in **Table 1**  Primer sequences used for quantitative real-time PCR analysisHIF-1αVEGFVEGFR1VEGFR2TGF-βMMP-2MMP-9Procollagen-IIIGAPDH
Genes (6): FLT1 GAPDH KDR MMP2 MMP9 VEGFA
